Gene lists read by software from the paper's tables and supplementary files (Rummagene). Names were converted to human gene symbols, whatever the organism studied; row order is not kept.

Genes (29): ETNK1, ETV6, GNB1, EZH2, IDH2, ASXL1, NRAS, TP53, NF1, CBL, PHF6, U2AF1, STAG2, WT1, CEBPA, BCOR, NPM1, PPM1D, KRAS, RUNX1, SRSF2, SF3B1, DNMT3A, GATA2, FLT3, PTPN11, SETBP1, PRPF8, IDH1
Column: 41408_2026_1543_MOESM1_ESM.docx-1-Gene_Mutation

Paper: PMC13575243
